Paper: PMC10897317
Source: Rummagene, which extracts columns of genes from supplementary tables. Genes are given as human symbols even where the study used another organism, and not in the table's order.

Column: 41598_2024_Article_53614.nxml-Table_1-Human_orthologous_gene_symbol
Genes (7): MYT1L, ANK2, PHIP, PHF21A, NF1, CHD3, RFX3

Column: 41598_2024_53614_MOESM3_ESM.docx-0-Human_orthologous_gene_symbol
Genes (7): DISC1, NF1, ESR2, LRP2, SLC6A4, TPO, DCC

Column: 41598_2024_53614_MOESM3_ESM.docx-2-Human_orthologous_gene_symbol
Genes (12): HNRNPUL2, RAD21, ATP2B2, CHD3, AKAP9, EPC2, MYT1L, POLA2, DCC, RFX3, PHIP, PHF21A

Column: 41598_2024_53614_MOESM3_ESM.docx-3-Human_orthologous_gen_symbol_RGC_dataset-_ASD_prefrontal_cortex
Genes (31): ELOVL5, SLC7A10, MGST1, APOE, LGI4, CDH4, NHERF1, PRDX6, GRIN2C, TTLL3, FRZB, SLC15A2, APP, PNISR, LDHB, DNMT1, HSD11B1L, SLCO1C1, TRPS1, FMN2, F3, PTPRF, SLC27A1, REST, KCNJ10, PSD2, SERPINE2, MACF1, FAM171B, HMGN3, CLDN10

Column: 41598_2024_53614_MOESM6_ESM.docx-0-Human_orthologous_gene_symbol
Genes (21): PHF21A, HSD11B1, TPO, ESR2, AKAP9, RAD21, POLA2, KCNJ10, ATP2B2, DCC, LRP2, ANK2, MYT1L, CHD3, PHIP, DISC1, SLC6A4, RFX3, HNRNPUL2, NF1, EPC2
